Paper: PMC2614415
Source: Rummagene, which extracts columns of genes from supplementary tables. Genes are given as human symbols even where the study used another organism, and not in the table's order.

Column: 1479-5876-6-79.nxml--Gene
Caption: different between carcinoma, adenoma and tumors pretreated with chemotherapy. Expression profiling of 9 carcinoma, **1**  Ingenuity Pathway Assist analysis of genes involved in the Aurora-A kinase pathway. Data represents fold enrichment in carcinoma patients versus adenoma patients. *SAM analysis estimated the False Discovery Rate for all genes to be 0TPX2CD44HMMRPPP1CAGZMANME1TIAM1
Genes (7): CD44, GZMA, HMMR, NME1, PPP1CA, TIAM1, TPX2
